Paper: PMC12427653
Gene lists read by software from the paper's tables and supplementary files (Rummagene). Names were converted to human gene symbols, whatever the organism studied; row order is not kept.

Column: diagnostics-15-02187.nxml-Table_2-Gene
Genes (37): RB1CC1, XRCC3, LZTR1, BARD1, ESR1, SLC67A1, ATM, ATR, BLM, FAN1, SLX4, RECQL, BRCA2, MSH2, MCPH1, PRKN, TP53, APC, ACVR1B, RAD54L, WRN, MLH1, MSH3, SPTBN1, ARFGEF1, CASR, BRCA1, HMMR, PMS2, CTNNB1, MSH6, AR, FGFR2, CASP8, KLLN, NF1, CHD8

Column: diagnostics-15-02187.nxml-Table_3-Gen
Genes (27): SLC67A1, CTNNB1, ATM, CASP8, NF1, ACVR1B, APC, XRCC3, CHD8, WRN, TP53, PMS2, RB1CC1, KLLN, HMMR, RAD54L, LZTR1, ESR1, BRCA1, BARD1, MCPH1, ATR, MSH2, MSH6, AR, FGFR2, MLH1

Column: diagnostics-15-02187.nxml-Table_4-Gene
Genes (6): SPTBN1, MSH3, NF1, ATM, BLM, HMMR
